Paper: PMC1626421
Gene lists read by software from the paper's tables and supplementary files (Rummagene). Names were converted to human gene symbols, whatever the organism studied; row order is not kept.

Column: ehp0114-001547.nxml--Gene_symbol
Caption: performed a similar analysis stratifying by transmission of the MTHFR rs1801133 thermolabile T allele (**Table 6**)  Single-gene p-values from significant association tests when stratified by preferential transmission of MTHFR rs1801133 allelessymbolBHMTTCN2MTRRSHMT1
Genes (11): BHMT, CBS, FOLR1, FOLR2, MTHFD1, MTHFR, MTR, MTRR, SHMT1, SLC19A1, TCN2
